Gene lists read by software from the paper's tables and supplementary files (Rummagene). Names were converted to human gene symbols, whatever the organism studied; row order is not kept.

Genes (1507): AARS1, AASDH, ABCA1, ABCA13, ABCA3, ABCA8, ABCB6, ABCB7, ABCC10, ABCC12, ABCC5, ABCF3, ABL2, ABLIM2, ACAP1, ACCSL, ACE, ACIN1, ACSF2, ACSM1, ACTN4, ACTR8, ACVR1, ACVR1B, ADAM11, ADAMTS1, ADAMTS17, ADAMTS18, ADAMTS19, ADAMTS20, ADAMTSL3, ADGRF5, ADGRG6, ADGRL1, ADGRV1, AFAP1L2, AFF1, AFF2, AGAP5, AGAP9, AGBL3, AGFG2, AGO3, AGO4, AHCTF1, AHCYL1, AHI1, AHRR, AIFM3, AIG1, AIM2, ALCAM, ALG13, ALK, ALOX15B, ALPK2, ALS2, AMDHD1, AMOT, ANGEL2, ANK1, ANKHD1-EIF4EBP3, ANKRD12, ANKRD17, ANKRD26, ANKRD29, ANKRD35, ANKRD36, ANKRD36C, ANKRD54, ANKRD6, ANO5, ANO8, ANO9, ANPEP, ANXA9, AP3D1, APAF1, APBA2, APC, APMAP, APOBEC3B, APOBR, APOL5, ARAF, AREL1, ARFGEF3, ARGLU1, ARHGAP17, ARHGAP21, ARHGAP27, ARHGAP30, ARHGAP39, ARHGAP4, ARHGEF10L, ARHGEF11, ARHGEF17, ARHGEF26, ARID1A, ARID1B, ARNT, ARR3, ARSG, ASAP1, ASAP2, ASCC2, ASL, ATAD3B, ATAD5, ATG2A, ATP10A, ATP10B, ATP13A4, ATP1A2, ATP2A1, ATP2B3, ATP2B4, ATP7B, ATP8B2, ATP8B3, ATXN1, ATXN2, AUP1, AXIN1, AXL, B3GALT5, BATF2, BAZ1B, BAZ2A, BAZ2B, BCAR3, BCAS1, BCAT2, BCL6, BMAL2, BMP1, BNC1, BOC, BOLL, BRCA1, BRCA2, BRD1, BRWD1, BSDC1, BSPRY, BTBD2, BTNL9, C12orf71, C1orf116, C2CD2L, C2orf78, C4BPA, C4orf50, C6orf118, CABP7, CACNA1A, CACNA1B, CACNA1C, CACNA1D, CACNA1E, CACNA1I, CACNA2D2, CACNB1, CACNG7, CACTIN, CAD, CAMSAP1, CAPN1, CAPN11, CAPN12, CAPN2, CAPN7, CARD11, CARD6, CASKIN1, CASP1, CASP7, CASP8AP2, CASR, CBX4, CBX8, CC2D2A, CCAR2, CCDC180, CCDC22, CCDC30, CCDC40, CCDC43, CCDC50, CCDC61, CCDC63, CCDC68, CCDC80, CCDC89, CCNE2, CCT3, CD163, CD1E, CD4, CD9, CDCA7L, CDH12, CDH20, CDH26, CDHR2, CDHR4, CDK12, CDK16, CDK5RAP3, CDKAL1, CEACAM5, CEACAM8, CECR2, CEL, CEP126, CEP131, CEP192, CEP63, CEP89, CEP95, CFAP47, CFAP54, CFAP57, CFAP74, CGNL1, CHCHD10, CHD1L, CHD4, CHD6, CHD7, CHD8, CHD9, CHRM2, CHRNB2, CHRNB4, CHRND, CHST15, CIMIP2A, CKAP5, CLCN6, CLDN2, CLEC9A, CLIP1, CLSPN, CLSTN2, CLTC, CLTCL1, CMAS, CNGA2, CNGB1, CNOT1, CNOT6, CNTLN, CNTN2, CNTN6, CNTNAP3, COA6, COG2, COL14A1, COL16A1, COL1A2, COL21A1, COL23A1, COL4A1, COL4A2, COL5A1, COL5A3, COL6A5, COMMD4, COMMD7, COPE, COPG1, COX15, CPEB2, CPEB3, CPNE1, CPNE9, CPT2, CPXM2, CR1, CR2, CRAT, CREB3L4, CREBBP, CRIM1, CRNN, CRX, CSF1, CSF3R, CSNK1E, CSRNP2, CST7, CSTF2T, CTAGE1, CTNNA3, CTPS2, CTSD, CTTNBP2, CTU2, CUL7, CUX1, CXCL1, CYFIP1, CYP2A13, CYP2D6, CYP2J2, CYP4X1, DAPK2, DCAF4L2, DCAF8, DCTN1, DCUN1D4, DDX11, DDX20, DDX39A, DDX5, DECR2, DENND1A, DENND2A, DENND2B, DENND4B, DEPDC5, DGKD, DHRS12, DHX30, DHX8, DIP2A, DIP2C, DIS3L, DIS3L2, DIXDC1, DLEC1, DNAI1, DNAI3, DNAJB5, DNAJC6, DNALI1, DNMBP, DNMT1, DNMT3A, DNTTIP2, DOCK1, DOCK10, DOCK4, DOCK9, DPPA2, DRC1, DUOX1, DYNC1H1, DYRK3, DYRK4, DYTN, DZIP1L, E2F7, ECI2, ECM1, EGFR, EGR1, EHBP1L1, EHMT1, EIF2AK1, EIF2AK4, EIF2B5, EIF4A1, ELAC2, EML3, ENAH, ENPP1, ENPP2, ENPP3, ENTPD7, EOGT, EPAS1, EPB41L1, EPB41L5, EPC2, EPHA4, EPHA5, EPHA6, EPHB2, EPHB6, EPN2, EPS8, EPS8L1, EPS8L3, EPX, ERC2, ERCC4, ERCC6, ERG, ERMP1, ERN2, ESPL1, ESRRG, ESYT1, ETV5, EXOC7, EYS, F10, F13A1, F5, F8, FAABTP, FADS2, FAM120A, FAM131A, FAM161B, FAM171B, FAM184B, FAM186A, FAM193A, FAM47C, FAM86B1, FAN1, FARP1, FARP2, FARSB, FASTKD3, FBLN1, FBLN2, FBRSL1, FBXO24, FBXO43, FBXO44, FCHSD1, FCN1, FGD1, FGD3, FGD5, FHAD1, FHIP1A, FITM1, FKBP15, FLAD1, FLNA, FLVCR1, FMN2, FMNL2, FMO4, FMR1NB, FOLH1, FOXC2, FOXD4L4, FOXG1, FOXRED1, FRMPD1, FRMPD2, FRY, FSIP2, FSTL4, FSTL5, FTSJ3, FXR2, FYCO1, GAA, GALNT13, GALNTL5, GARIN3, GBA2, GBF1, GBP7, GCAT, GCC2, GCGR, GDF3, GFOD2, GGT1, GHRHR, GIGYF1, GJA1, GJB5, GJB7, GLIS3, GLUL, GMEB2, GNB1, GOLGA3, GOLGA6L9, GON4L, GPATCH4, GPC3, GPI, GPKOW, GPLD1, GPR137B, GPR156, GPR161, GPR3, GPX3, GRB10, GRB7, GREB1, GREB1L, GRID1, GRIK1, GRIN2B, GRIN2C, GRIN2D, GRIN3A, GRK1, GRM3, GRM6, GSPT1, GSR, GSS, GSTA5, GTF2H3, GTF2IRD2B, GTF3C1, GTPBP1, GTPBP3, GUCY2C, GUCY2D, GYPB, GZMH, H2AC1, H2BC12, H4C13, HAS2, HAX1, HCAR2, HCFC1, HDAC6, HDAC9, HDLBP, HEATR1, HEATR5A, HEATR5B, HECW1, HECW2, HEG1, HGH1, HIP1, HIVEP2, HK3, HLA-C, HLA-F, HMCN2, HNRNPCL1, HNRNPU, HOMEZ, HOXB3, HRG, HROB, HSPA14, HUWE1, IER3, IFFO1, IFNA7, IGDCC4, IGF2R, IGFN1, IGSF3, IGSF9, IGSF9B, IKBKE, IKZF3, IKZF5, IL11RA, IL1RAP, IL6R, IMMT, IMPA2, INCENP, INO80D, INPP5J, INTS5, IPO13, IQCE, IQGAP1, IQGAP3, IQSEC2, IRAG1, IRS4, IST1, ITGA10, ITGA11, ITGA6, ITGAL, ITIH1, ITIH4, ITIH6, ITPR2, ITSN2, IZUMO1, JAG1, JAK3, JARID2, JMJD6, KATNA1, KBTBD6, KBTBD7, KCNH6, KCNK4, KCNQ5, KCTD3, KDM3B, KDM4E, KDM5C, KHDRBS3, KIAA0319, KIAA0319L, KIAA1549L, KIAA2013, KIDINS220, KIF16B, KIF1C, KIF21A, KIF21B, KIF24, KIF26B, KIF6, KIFC2, KIR2DL1, KIR3DL1, KIR3DL2, KIR3DL3, KIRREL2, KLC1, KLF15, KLHDC4, KLHL24, KLHL41, KLHL6, KLK15, KLK8, KMT2A, KMT2B, KMT2D, KMT2E, KRABD2, KREMEN1, KRT17, KRT18, KRT20, KRT26, KRT27, KRT37, KRT81, KRT82, KRT9, KRTAP1-1, KRTAP10-6, KRTAP10-9, L1CAM, L3MBTL1, LAMB2, LAMB3, LAMP1, LCMT2, LCT, LDB3, LENG8, LETMD1, LGI4, LIG1, LILRA6, LILRB2, LIM2, LIMS2, LINGO2, LMOD1, LOXHD1, LOXL1, LPA, LPCAT2, LPIN3, LPP, LRP5, LRRC27, LRRC37B, LRRC4B, LRRC74B, LRRC8C, LRRCC1, LRRFIP1, LRRK1, LRSAM1, LRTM3, LTBP4, LTN1, LY75, LYPD5, MAD1L1, MADD, MAGEA12, MAGEA8, MAGEC2, MAGI1, MAML2, MAMLD1, MAN2B2, MAN2C1, MANSC4, MAP10, MAP2K1, MAP2K2, MAP3K12, MAP3K14, MAP3K15, MAP3K3, MAP3K9, MAPK7, MAPKAP1, MAPKBP1, MAPT, MAST1, MAST4, MAT1A, MBNL2, MBOAT7, MBTPS1, MBTPS2, MCF2L, MCM3, MCM3AP, MCOLN1, MDP1, MED15, MEGF11, MGRN1, MIA3, MICAL1, MICAL2, MICAL3, MICB, MIOS, MKI67, MLPH, MMEL1, MMP15, MMRN2, MNDA, MNMIP1, MOGS, MORC2, MOV10L1, MPEG1, MPP1, MPP7, MPRIP, MRC1, MRFAP1, MRGPRX1, MROH1, MROH2B, MROH5, MROH8, MRPL28, MSH6, MTMR11, MTMR3, MTOR, MUC1, MUSK, MYBL2, MYBPC3, MYH10, MYH11, MYH14, MYH15, MYH7, MYH8, MYH9, MYLK, MYO10, MYO16, MYO18A, MYO1C, MYO1E, MYO5B, MYO9B, MYOT, MYRIP, MYSM1, MYT1, NAALAD2, NAALADL1, NAALADL2, NAGS, NALF2, NANOGNB, NBEAL1, NBPF11, NBPF12, NBPF14, NBPF9, NCAM1, NCOA1, NCOA6, NCOR1, NCSTN, NDRG1, NDRG4, NDUFAF4, NEDD4L, NEK10, NEMF, NES, NF1, NFASC, NFE2L1, NHS, NHSL3, NID2, NIN, NINL, NISCH, NIT2, NLGN3, NLRP5, NLRP7, NOL6, NOMO1, NOP2, NOS1, NOTCH1, NOTCH2, NOTCH4, NPAS3, NPAS4, NPY2R, NR1D1, NR1H2, NR1I3, NR2C2AP, NR2E1, NR4A1, NRAS, NRK, NRSN2, NSFL1C, NT5E, NTF4, NUCLEOLIN, NUDT3, NUMA1, NUP153, NUP155, NUP210L, NUTM2F, NWD1, NXN, NYNRIN, OASL, ODAD1, ODAD2, ODF2L, OLFM1, OPHN1, OR10G9, OR10H1, OR10P1, OR11G2, OR2J2, OR2T1, OR2W3, OR4C46, OR4M1, OR4X2, OR51A7, OR52K2, OR52M1, OR52W1, OR56A3, OR6N1, OSBPL3, OSCP1, OTC, OTOA, OTUD7A, OTUD7B, OVCH1, PABPN1L, PACS1, PACS2, PAFAH1B3, PALM, PAMR1, PANK4, PAPOLA, PAPPA2, PAQR6, PARP1, PARP12, PARP3, PASD1, PASK, PAXIP1, PBXIP1, PC, PCDH10, PCDH19, PCDHA10, PCDHA12, PCDHA4, PCDHA7, PCDHA8, PCDHB10, PCDHB7, PCDHGA3, PCDHGA5, PCDHGB3, PCDHGB4, PCDHGB5, PCF11, PCYOX1, PDCD6, PDCD7, PDE10A, PDE11A, PDE2A, PDE3B, PDE6B, PDE6C, PDGFRA, PDILT, PDLIM7, PDPR, PDX1, PDZD4, PEAR1, PEX6, PGAM5, PGAP2, PGD, PGF, PGM5, PHACTR4, PHKA2, PHKB, PHLPP1, PHLPP2, PI4KA, PIEZO2, PIGQ, PIK3CD, PIK3R1, PIP5K1A, PIWIL3, PKD1L2, PKD1L3, PKD2, PKDREJ, PKHD1, PKP3, PLAC9, PLCD3, PLCE1, PLEKHA4, PLEKHA6, PLEKHG2, PLIN4, PLOD3, PLXNB2, PLXNB3, PNISR, PNMA5, POLR1B, POLR1E, POLR3A, POLR3E, POM121, POSTN, POTEB3, POTEE, POTEF, POU1F1, POU2F3, POU3F4, PPEF1, PPEF2, PPFIA4, PPHLN1, PPIL2, PPM1J, PPP1R10, PPP1R13L, PPP1R9B, PPRC1, PRAMEF14, PRAMEF18, PRAMEF20, PRAMEF7, PRB2, PRDM2, PRDM7, PRDM9, PREX1, PREX2, PRF1, PRG4, PRKD1, PRLHR, PRMT8, PROSER2, PROX1, PRPF6, PRR11, PRRC2B, PRRT3, PRSS21, PRX, PSENEN, PSG11, PSG2, PSG3, PSG7, PSME4, PSPC1, PSPH, PTBP3, PTCHD1, PTDSS2, PTGES3L-AARSD1, PTK2, PTPDC1, PTPN18, PTPRF, PTPRG, PTPRJ, PTPRT, PTPRU, PUS7, PXDN, PXDNL, PYGB, PYGL, QNG1, QRICH2, QSOX2, RAB11FIP1, RAB3D, RAB40AL, RABEP2, RABGAP1L, RAI2, RALBP1, RALGDS, RAPGEF1, RAPGEF4, RASAL1, RASAL2, RASGEF1C, RASGRF2, RASGRP3, RBFOX1, RBM10, RBM12, RBM12B, RBM19, RBM26, RBSN, RCC1, REC8, RECK, REN, RERE, RETSAT, RFPL2, RFX1, RFX8, RGPD2, RGPD4, RGPD8, RGS3, RHOBTB2, RIC1, RIC8A, RIMBP3, RLIM, RMDN2, RNF215, RNF216, RNF40, RNF43, ROBO1, ROBO3, RPGR, RPGRIP1, RPGRIP1L, RPL35, RPS14, RPS6KA2, RPS6KA5, RPS6KC1, RPTN, RRN3, RSBN1, RSL1D1, RTL1, RTN1, RUNX1T1, RUSC1, RXFP2, SAFB, SAFB2, SATB1, SATL1, SAXO6, SBF2, SBSN, SCAF11, SCAF8, SCAND3, SCAPER, SCARA5, SCARB1, SCCPDH, SCLY, SCN3B, SCN5A, SCN9A, SCNN1D, SCRIB, SCUBE1, SCYL1, SCYL3, SDE2, SEC13, SEC62, SECTM1, SEL1L, SEL1L2, SEL1L3, SEMA3A, SEMA3C, SEMA4A, SEMA4F, SEPHS1, SERTAD3, SERTAD4, SETD2, SF3A1, SF3B1, SFSWAP, SGIP1, SGMS1, SH2B2, SH2D2A, SHANK1, SHARPIN, SHE, SHISA4, SHPRH, SHROOM2, SIGLEC8, SIGLEC9, SIK3, SIPA1, SIPA1L1, SIPA1L2, SIRPB1, SKIC2, SLC12A3, SLC12A5, SLC12A7, SLC15A2, SLC16A5, SLC16A7, SLC1A1, SLC22A6, SLC22A7, SLC23A2, SLC25A10, SLC28A2, SLC29A3, SLC35B4, SLC37A4, SLC45A2, SLC45A4, SLC4A11, SLC4A3, SLC4A5, SLC51A, SLC5A10, SLC5A6, SLC6A17, SLC6A2, SLC6A20, SLC6A3, SLC6A4, SLC6A5, SLC6A6, SLC6A9, SLC8A1, SLC8A2, SLC9A2, SLC9A8, SLCO4A1, SLITRK6, SLTM, SMARCA2, SMARCA4, SMARCC1, SMARCC2, SMARCE1, SMC1B, SMCHD1, SMCR8, SMG1, SMG9, SMTN, SMTNL1, SNIP1, SNRNP48, SNTB1, SNTG2, SOBP, SOHLH1, SON, SORCS1, SOX13, SOX6, SPATA31A7, SPATA31C1, SPATA31C2, SPATA31F1, SPATA31G1, SPATA31H1, SPG7, SPIN3, SPINK5, SPMIP8, SPON1, SPPL2B, SPTBN1, SPTY2D1, SRP68, SRPK2, SRRT, SSBP4, SSC5D, SSTR4, STAG1, STARD10, STARD8, STARD9, STAT5A, STAU1, STK32A, STK33, STK36, STON2, STX18, STX8, SUGP1, SULF2, SUOX, SUPT20HL1, SUPT5H, SUPT6H, SURF4, SYCE1, SYDE1, SYDE2, SYN1, SYN3, SYNE3, SYNGAP1, SYNJ2, SYNPO2, SYNPO2L, TACC3, TAF4, TAF6, TANC1, TAOK2, TAOK3, TARBP2, TARS3, TAS1R2, TBC1D13, TBC1D2, TBC1D28, TBC1D2B, TBC1D31, TBC1D4, TBCCD1, TBCD, TCEAL5, TCF7L1, TCF7L2, TDRD9, TEAD1, TEAD2, TEKT2, TEKT5, TENM2, TEP1, TERF2, TESC, TF, TGFBRAP1, TGM1, TGM2, THBS2, THBS4, THOP1, THSD7A, TIAM2, TICAM1, TKT, TLE4, TLN1, TLR3, TM9SF4, TMC3, TMC8, TMEFF2, TMEM106A, TMEM108, TMEM132A, TMEM132E, TMEM150B, TMEM169, TMEM178A, TMEM212, TMEM255A, TMEM63B, TMEM63C, TMEM82, TMTC2, TMX3, TNFAIP2, TNFRSF10D, TNFSF14, TNIK, TNIP1, TNK1, TNN, TNRC6A, TNRC6C, TOMM40, TONSL, TOP3A, TOR1AIP1, TOR1AIP2, TP53, TP53BP2, TP53INP2, TPO, TPP1, TRAF7, TRAK2, TRAPPC9, TRERF1, TRIM28, TRIM3, TRIM41, TRIM43, TRIM46, TRPC7, TRPM1, TRPM3, TRPM6, TRRAP, TSC2, TSC22D1, TSHZ1, TSHZ2, TSHZ3, TSNAXIP1, TSPAN32, TTC13, TTC17, TTC24, TTC28, TTC7B, TTLL3, TTLL7, TUBA1A, TUBA1B, TUBB4A, TUBB8, TUBGCP4, TULP3, TULP4, TXNL1, TYK2, TYW1, UBE2O, UBE2R2, UBE3B, UBN2, UBQLNL, UBR3, UBR5, UBTFL1, UGT2A3, UGT2B10, UGT2B11, UGT2B4, UGT3A2, ULK1, UMPS, UNC13A, UNC13B, UNC13D, UNC79, UNC80, UNC93A, UNK, UPB1, UPP1, UQCRB, URB1, UROC1, USP1, USP11, USP19, USP24, USP36, USP42, VAC14, VAPA, VAV1, VEPH1, VIL1, VILL, VLDLR, VN1R2, VPS9D1, VRTN, VSIG10, VSTM5, VWA3B, VWA7, WDFY4, WDR19, WDR38, WDR49, WDR5, WDR6, WDR62, WDR87, WNT2B, WNT7B, WWC3, WWP2, XCR1, XDH, XKR4, XKR5, XPO5, XPO6, XRCC1, YIF1B, YME1L1, ZBTB22, ZBTB8B, ZC3H12B, ZC3H12C, ZC3H4, ZC3HAV1, ZCCHC2, ZDHHC11, ZFP30, ZFP62, ZFP64, ZFR, ZHX3, ZIC4, ZMYM3, ZMYND8, ZNF106, ZNF253, ZNF318, ZNF319, ZNF320, ZNF407, ZNF415, ZNF423, ZNF462, ZNF493, ZNF512, ZNF512B, ZNF513, ZNF518B, ZNF541, ZNF543, ZNF571, ZNF594, ZNF598, ZNF608, ZNF609, ZNF613, ZNF622, ZNF628, ZNF652, ZNF687, ZNF721, ZNF737, ZNF76, ZNF77, ZNF773, ZNF780B, ZNF804B, ZNF813, ZNF827, ZNF835, ZNF839, ZNF844, ZNF91, ZSCAN5A, ZSCAN5B, ZSWIM8
Column: 10552_2022_1574_MOESM4_ESM.xlsx-Table_S3-Unnamed_3
Caption: Supplementary file4 (XLSX 243 kb)

Genes (37): ADGRV1, ATM, BRCA1, CDHR2, CDKN2A, CHD5, CIC, CUX1, DNMT1, ELN, HMCN2, IGFN1, KMT2B, KMT2D, LTBP4, MBD3L3, MDC1, NBPF11, NBPF12, NDRG1, NOTCH1, PARD3, PIEZO1, PLIN4, PLXNB2, PTPRU, RBMXL3, RPTOR, SHANK1, SMG6, TAP1, TEP1, TET3, TP53, ZC3H3, ZNF469, ZNF717
Column: 10552_2022_1574_MOESM4_ESM.xlsx-Table_S5-Supplementary_Table_5_Statistical_analysis_of_top_somatic_mutations_across_our_cohort_and_TNBC_in_TCGA_population_devided_by_reported_race; 10552_2022_1574_MOESM4_ESM.xlsx-Table_S6-Supplementary_Table_6_Types_of_non-silent_mutations_for_top_mutated_genes_across_our_cohort
Caption: Supplementary file4 (XLSX 243 kb)

Genes (29): ALK, ATP6V1B2, CDKN2A, CELF4, CYP26A1, DPP7, ELN, ERBB2, EVI5L, FBRSL1, FGFR1, FKBP6, FOXA1, FZD9, HIF1AN, MSH6, MTMR8, PHRF1, PIK3CA, PNMA2, PPARG, PTEN, RB1, ROBO2, RYR2, TLR3, TP53, UHRF1, USP24
Column: 10552_2022_1574_MOESM4_ESM.xlsx-Table_S7-Supplementary_Table_7_Percent_Copy_Number_Variation_between_Nigerian_and_Barbadian_TNBC_samples_in_our_study
Caption: Supplementary file4 (XLSX 243 kb)

Paper: PMC9085672 (part 2 of 2)
